Paper: PMC4152247
Source: Rummagene, which extracts columns of genes from supplementary tables. Genes are given as human symbols even where the study used another organism, and not in the table's order.

Column: pone.0106388.s002.doc-2-Gene_Name
Caption: (YRGene, China). The primers used in this study are shown in Table S1 of **File S1**  Supporting tables. Table S1, The primers used for cDNA amplification of TH. Table S2, Exome Sequencing Statistics for four patients. Table S3, Damaging variants predicted in silico detected by exome sequencing and shared between individual I-2 and II-2 in family 1. Table S4, Damaging variants predicted in silico detected by exome sequencing and were exclusively for the patient I-2. Table S5, Damaging variants predicted in silico detected by exome sequencing and were exclusively for the patient II-2. Table S6, Functional enrichment for patients (I-2 and II-2) in family 1. No functional categories are enriched after multiple comparison correction. Table S7, Analytic results of candidate variants obtained from exome sequencing for family 2.(DOC)  Click here for additional data file
Genes (66): ABCA1, ACOX3, AJUBA, ANKZF1, APLP1, ARFGAP2, ASPHD2, ATRNL1, BCLAF1, C2CD5, C3, CACNG4, CDC27, CHRNB2, CYP7B1, DCPH1, DENND3, DGUOK, EDIL3, FIRRM, FLNB, GCH1, GPHRA, HAUS3, HECTD1, HERC2, KIAA1143, KIF15, KLF10, KMT2C, KRT74, LAMB2, LCA5L, LIMS1, MAGEF1, MIA3, MYO1C, NCOR1, NFKBIZ, OAF, ODF2, OR2T12, OSBPL2, PABPC1, PARP4, PCDHA13, PCDHA4, PCMTD1, PDE3A, PLA2G4F, POMZP3, PPIAL4G, PRMT7, PTPN18, RAPGEF3, RNF150, SCTR, SENP7, SETBP1, SKAP1, SPATA6L, SUSD2, TAS2R31, TTN, USP6, WSCD1

Column: pone.0106388.s002.doc-3-Gene_Name
Genes (34): ABCA10, CPNE7, ERBB2, F5, FBLN1, FLG, GABBR2, GALNT15, HERC2, HYI, IAH1, KCNQ3, KCNQ4, KLHDC4, KRTAP1-1, MARF1, MSLN, NELL1, NOMO1, NRXN2, NUTM2F, OR5H14, OR5H2, PATJ, PCK1, PHEX, PKP2, RAI14, SCYL3, SERGEF, SF3B1, TARBP2, ZNF227, ZNG1B

Column: pone.0106388.s002.doc-4-Gene_Name
Genes (37): ABCA2, ADAMTS4, ADPRH, ASH1L, BACE1, CELA1, COL4A4, CPED1, CX3CL1, CYP1A1, DHTKD1, ELF4, ELOVL2, EQTN, GBF1, GIN1, GKN2, GRIN3B, GUCY2D, IQCB1, ITGB7, LAMA1, LDHAL6A, NUDT15, PARD3, PCDHA1, PRTG, PRUNE2, SLC6A17, TGM4, TNKS, UNC45B, UNC93A, USP45, ZIC3, ZNF189, ZNF234

Column: pone.0106388.s002.doc-6-Gene_Name
Genes (91): ABCA1, ADAMTS6, APOBEC3H, ARNT, ARSL, BMPR2, BTBD9, C2CD5, CAPN11, CARMIL1, CASZ1, CDC27, CDH23, CIAO2B, COL4A3, CYFIP2, DCPS, DENND4B, DHX38, DNAH3, DOK1, EBPL, EPB41L4B, EYA4, FRG1, FRRS1L, HACD3, HAUS3, HYDIN, IFI35, IREB2, IRF2BP2, KIAA0825, KIF21A, KMT2C, KRTAP10-1, KRTAP17-1, MAP4, MARF1, MKLN1, MYH9, NEB, NUCKS1, NUP205, ODAD1, OR2AP1, OR9A2, PAPPA2, PARP14, PATJ, PCGF6, PIEZO1, POLR3C, POTEC, POTEI, PPIAL4G, PPP2R5D, PSEN1, RAB3IP, RBBP6, RBM12B, RBM43, RBMX, RETREG1, RFC1, RNF213, RPSA, SETD5, SHMT1, SLC17A1, SLC38A1, SLC4A9, SPATA13, STK36, SUSD2, TAB3, TBC1D32, TESK2, TGS1, TH, TOP2A, TOR3A, TRPM4, TRRAP, TTN, UGT2B11, USP6, WDR7, WSCD1, XIRP2, ZP4
